Source: Rummagene, which extracts columns of genes from supplementary tables. Genes are given as human symbols even where the study used another organism, and not in the table's order.

Genes (367): ADNP, AEBP1, AEBP2, AKAP8, AKNA, ALX1, ANHX, ARGFX, ARID3A, ARID3B, ARX, ATF3, ATF4, ATF5, ATF6, BATF2, BATF3, BAZ2A, BAZ2B, BHLHE40, BRF2, CAMTA1, CDX1, CDX2, CENPS, CENPX, CHCHD3, CPEB1, CREB3L1, CREBL2, CREM, CSRNP1, CXXC1, CXXC5, DBP, DDIT3, DLX3, DMRTB1, DNMT1, DOT1L, DPF1, DPRX, DR1, DRAP1, DUXA, E2F4, E2F5, E4F1, EEA1, EGR1, ELF1, ELF3, ELF4, ELK3, EN1, EPAS1, ERF, ESRRA, ESRRB, ETS1, ETV1, ETV3, ETV4, FIGLA, FOS, FOSL1, FOSL2, FOXH1, FOXI3, FOXK1, FOXK2, FOXM1, FOXN3, FOXO1, FOXP1, FOXR1, GATA2, GATA3, GATA6, GATAD2A, GCM1, GLYR1, GPBP1, GPBP1L1, GRHL1, GRHL2, GSC, GTF2B, GTF2I, GTF2IRD2, GTF2IRD2B, HAND1, HES2, HIC2, HIF1A, HMG20B, HMGA1, HMGA2, HMGN3, HNF1B, HNF4A, HOXB1, HOXB2, HOXB7, HOXC10, HOXC9, HSF1, IRX3, IRX4, IRX5, ISL2, JRKL, JUNB, KCMF1, KDM2A, KLF16, KLF17, KLF4, KLF5, KLF6, KLF7, KLF8, KLF9, KMT2B, LCOR, LEUTX, LHX2, MAX, MAZ, MBD1, MBD3, MEIS2, MGA, MLXIP, MTERF4, MTF1, MTF2, MYBL2, MYC, MYCL, MYSM1, NACC2, NANOG, NANOGNB, NANOGP8, NCOA1, NCOA3, NFE2L1, NFIL3, NFKB2, NFX1, NFYB, NFYC, NKRF, NKX1-2, NKX2-5, NME2, NR1H2, NR2C1, NR2E1, NR2F6, NR3C2, NR4A2, NR5A2, OSR2, OTX1, OVOL1, PA2G4, PAX9, PBX1, PBX4, PCGF2, PCGF6, PIN1, PITX1, PLSCR1, POU5F1, PPARD, PRDM1, PRDM14, PREB, PURB, RBPJL, RELA, REST, REXO4, RREB1, RUNX1, SAFB2, SALL2, SALL4, SATB2, SKIL, SNAI1, SNAPC2, SOHLH2, SOX11, SOX12, SOX15, SOX17, SOX30, SOX4, SOX9, SP1, SP6, SPEN, SPIC, SRCAP, SREBF1, SREBF2, STAT3, STAT6, TBP, TBPL1, TBX3, TCF12, TCF24, TCF4, TEAD1, TEAD4, TERF1, TET1, TET2, TET3, TFAP2C, TFCP2L1, TFDP2, TFE3, TFEB, THAP1, THAP4, THAP7, THYN1, TIGD2, TIGD7, TPRX1, TSC22D1, TTF1, TWIST1, USF1, USF2, USF3, VENTX, XBP1, YBX3, YY1, ZBTB10, ZBTB11, ZBTB2, ZBTB21, ZBTB37, ZBTB40, ZBTB8A, ZC3H8, ZFHX3, ZFP42, ZFP57, ZFP62, ZFP91, ZFPM2, ZGPAT, ZHX1, ZIC3, ZIK1, ZIM2, ZIM3, ZNF100, ZNF101, ZNF121, ZNF132, ZNF134, ZNF142, ZNF157, ZNF165, ZNF174, ZNF200, ZNF212, ZNF22, ZNF232, ZNF256, ZNF267, ZNF268, ZNF28, ZNF280A, ZNF281, ZNF296, ZNF304, ZNF318, ZNF324, ZNF335, ZNF343, ZNF350, ZNF354A, ZNF384, ZNF394, ZNF398, ZNF408, ZNF416, ZNF423, ZNF444, ZNF451, ZNF462, ZNF468, ZNF473, ZNF479, ZNF483, ZNF486, ZNF487, ZNF492, ZNF496, ZNF518A, ZNF526, ZNF528, ZNF530, ZNF534, ZNF541, ZNF549, ZNF552, ZNF557, ZNF565, ZNF566, ZNF57, ZNF574, ZNF576, ZNF580, ZNF581, ZNF584, ZNF587B, ZNF592, ZNF595, ZNF597, ZNF600, ZNF611, ZNF626, ZNF639, ZNF644, ZNF649, ZNF668, ZNF669, ZNF677, ZNF679, ZNF684, ZNF687, ZNF689, ZNF703, ZNF708, ZNF714, ZNF716, ZNF735, ZNF749, ZNF765, ZNF778, ZNF816, ZNF829, ZNF830, ZNF845, ZNF850, ZNF878, ZNF880, ZNF883, ZNF90, ZNF98, ZSCAN10, ZSCAN4, ZSCAN5A, ZSCAN5B, ZSCAN5C
Column: 41592_2024_2493_MOESM19_ESM.xls-extended_2b_2c_EPI_traj-Gene

Genes (326): AEBP2, AKAP8, AKNA, ARGFX, ARID3A, ARID3B, ATF1, ATF3, ATF4, ATF5, BATF, BATF2, BATF3, BAZ2A, BAZ2B, BCL11A, BHLHE40, CARF, CDX1, CDX2, CEBPA, CEBPD, CEBPZ, CENPT, CHCHD3, CPEB1, CREB3L2, CREBL2, CREM, DBP, DLX3, DLX5, DMRT1, DMRTB1, DNMT1, DPF1, DPRX, DR1, DUXA, E2F4, E4F1, ELF3, EN1, ESRRA, ESRRB, ESRRG, ETV1, ETV3, ETV4, FIGLA, FOSB, FOSL1, FOXA2, FOXA3, FOXH1, FOXI3, FOXK1, FOXM1, FOXN3, FOXP1, FOXR1, GABPA, GATA2, GATA3, GATA4, GATA6, GATAD2A, GBX2, GCM1, GPBP1, GPBP1L1, GRHL1, GRHL2, GRHL3, GSC, GTF2B, GTF2I, GTF2IRD2B, HAND1, HES2, HIC2, HIF1A, HMGA1, HMGN3, HNF1B, HNF4A, HSF1, IRX3, IRX4, IRX5, ISL2, JRKL, JUN, KAT7, KDM5B, KLF12, KLF17, KLF4, KLF5, KLF6, KLF8, KLF9, LCOR, LEUTX, LHX1, LHX2, MAX, MAZ, MBD3, MBNL2, MGA, MSX2, MTERF1, MTERF4, MXI1, MYBL2, MYC, MYCL, MYCN, NACC2, NANOG, NANOGNB, NANOGP8, NCOA3, NFE2L2, NFIL3, NFKB2, NFX1, NFYC, NKX2-5, NME2, NR1H2, NR2E1, NR2F2, NR2F6, NR3C2, NR4A1, NR5A2, NR6A1, OSR2, OTX1, OVOL1, PA2G4, PAX9, PCGF2, PCGF6, PIN1, PITX2, PLSCR1, POU5F1, PRDM1, PRDM14, PREB, PURB, RBAK, RBPJL, REST, REXO4, RREB1, RUNX1, RXRA, SAFB, SAFB2, SALL1, SALL4, SATB2, SKIL, SMAD5, SNAI1, SNAPC2, SOX12, SOX15, SOX17, SOX2, SOX4, SOX9, SP1, SP5, SP6, SP8, SPIC, SREBF1, SREBF2, STAT3, TBP, TBPL1, TBX3, TCF24, TCF7L1, TCF7L2, TEAD3, TEAD4, TET1, TET2, TFAP2C, TFCP2L1, TFDP2, TFE3, TFEB, TGIF1, THAP1, THAP4, THAP6, THAP7, TIGD7, TOPORS, TPRX1, TSC22D1, TTF1, TWIST1, USF2, VENTX, XBP1, YBX1, YY1, ZBTB11, ZBTB37, ZBTB8A, ZFP42, ZFP57, ZFP62, ZFP64, ZFPM2, ZIC3, ZIK1, ZIM2, ZIM3, ZNF100, ZNF101, ZNF132, ZNF134, ZNF138, ZNF146, ZNF157, ZNF165, ZNF174, ZNF200, ZNF207, ZNF212, ZNF215, ZNF217, ZNF226, ZNF23, ZNF232, ZNF24, ZNF256, ZNF267, ZNF268, ZNF273, ZNF280A, ZNF281, ZNF296, ZNF304, ZNF335, ZNF350, ZNF354A, ZNF394, ZNF398, ZNF408, ZNF416, ZNF440, ZNF451, ZNF473, ZNF479, ZNF487, ZNF502, ZNF518A, ZNF526, ZNF528, ZNF534, ZNF541, ZNF549, ZNF552, ZNF557, ZNF561, ZNF566, ZNF57, ZNF574, ZNF576, ZNF578, ZNF581, ZNF584, ZNF586, ZNF587B, ZNF589, ZNF595, ZNF597, ZNF610, ZNF614, ZNF616, ZNF626, ZNF668, ZNF669, ZNF675, ZNF677, ZNF679, ZNF684, ZNF689, ZNF69, ZNF703, ZNF706, ZNF716, ZNF728, ZNF729, ZNF732, ZNF735, ZNF749, ZNF750, ZNF766, ZNF814, ZNF816, ZNF829, ZNF830, ZNF845, ZNF850, ZNF875, ZNF878, ZNF880, ZNF891, ZNF90, ZNF92, ZSCAN10, ZSCAN4, ZSCAN5A, ZSCAN5B, ZSCAN5C
Column: 41592_2024_2493_MOESM19_ESM.xls-extended_2b_2c_Hypoblast_traj-Gene

Genes (254): AEBP2, ARGFX, ARID3A, ARID3B, ARID5B, ASCL2, ATF1, ATF4, BARX1, BATF, BATF2, BATF3, BCL11A, BHLHE40, CDX1, CDX2, CEBPA, CEBPB, CENPA, CENPS, CENPT, CENPX, CHCHD3, CPEB1, CREB3, CREB3L2, CREBZF, CREM, CTCFL, DBP, DLX3, DLX4, DLX5, DLX6, DMRTB1, DNMT1, DPF3, DPRX, DUXA, E2F8, ELF3, EN1, EPAS1, ESRRA, ESRRB, ESRRG, ETV4, FIGLA, FOSB, FOSL1, FOSL2, FOXD3, FOXH1, FOXI3, FOXN3, FOXO1, FOXR1, GATA2, GATA3, GATA6, GBX2, GCM1, GRHL1, GRHL2, GRHL3, GTF2I, GTF3A, HAND1, HES2, HEY1, HEY2, HIC2, HIF1A, HMG20B, HMGA1, HMGN3, HNF4A, HSF1, IRF3, IRF8, IRX2, IRX3, IRX4, IRX5, ISL2, JAZF1, JDP2, KCMF1, KLF11, KLF12, KLF17, KLF3, KLF4, KLF5, KLF6, KLF9, LEUTX, LHX2, LIN28B, MAFF, MAZ, MBNL2, MLXIP, MSX2, MXD1, MYBL2, MYT1, NANOG, NANOGNB, NANOGP8, NFAT5, NFE2L2, NFE2L3, NFKB1, NKX2-5, NME2, NOTO, NR2E1, NR2F2, NR2F6, NR4A1, NR5A2, NR6A1, OSR2, OTX1, OTX2, OVOL1, OVOL2, PA2G4, PBX3, PEG3, PLSCR1, POU5F1, PPARD, PPARG, PRDM14, PRDM5, RBPJL, RHOXF2, RUNX1, RXRA, SALL4, SATB1, SATB2, SKIL, SMAD5, SNAI1, SNAPC2, SOX12, SOX13, SOX15, SOX2, SOX30, SOX4, SP6, SPEN, SPIC, SREBF1, SREBF2, STAT3, TBX3, TCF7L1, TCF7L2, TEAD1, TEAD3, TEAD4, TET1, TET2, TFAP2A, TFCP2L1, TFDP2, TFE3, TFEB, THRB, TP63, TPRX1, TRERF1, TSC22D1, TTF1, XBP1, ZBTB7B, ZBTB8A, ZFAT, ZFHX3, ZFPM2, ZIK1, ZIM2, ZIM3, ZKSCAN4, ZNF101, ZNF134, ZNF157, ZNF165, ZNF19, ZNF22, ZNF226, ZNF232, ZNF256, ZNF268, ZNF277, ZNF280A, ZNF280B, ZNF292, ZNF296, ZNF30, ZNF311, ZNF329, ZNF331, ZNF350, ZNF354A, ZNF354B, ZNF385A, ZNF394, ZNF416, ZNF436, ZNF439, ZNF440, ZNF479, ZNF487, ZNF502, ZNF528, ZNF534, ZNF541, ZNF57, ZNF578, ZNF581, ZNF584, ZNF597, ZNF610, ZNF614, ZNF655, ZNF669, ZNF670, ZNF675, ZNF677, ZNF679, ZNF684, ZNF69, ZNF703, ZNF704, ZNF708, ZNF714, ZNF716, ZNF735, ZNF750, ZNF766, ZNF814, ZNF830, ZNF875, ZNF880, ZNF90, ZSCAN4, ZSCAN5B, ZSCAN5C
Column: 41592_2024_2493_MOESM19_ESM.xls-extended_2b_2c_TE_traj-Gene

Genes (15): CDX2, DUXA, E2F5, FOXA2, FOXR1, GATA2, GATA3, GATA4, HMGN3, NANOG, NR2F2, POU5F1, PPARG, SOX17, ZSCAN10
Column: 41592_2024_2493_MOESM19_ESM.xls-extended_2d-gene

Genes (1156): AASS, ABAT, ABCB8, ABI2, ACTMAP, ACTN3, ACTR3B, ACVR1, ACVR1B, ADAM12, ADAMTS18, ADAMTS9, ADD2, ADD3, ADGRL1, ADGRV1, AEBP1, AEN, AFAP1L2, AGBL5, AGO1, AGPAT4, AGRN, AGTRAP, AIF1L, AKAP11, AKIRIN1, AKIRIN2, ALG6, ALKBH1, ALKBH5, ALPL, AMPD2, ANAPC1, ANAPC16, ANAPC7, ANK2, ANK3, ANXA3, ANXA7, ANXA9, AP1AR, AP2B1, APBB2, APOA1, APOA4, ARCN1, ARF5, ARHGAP28, ARHGAP35, ARHGEF16, ARHGEF17, ARHGEF19, ARHGEF3, ARL2, ARL6IP4, ARL8B, ARMC2, ASAP2, ASH2L, ASPM, ATG16L1, ATG4D, ATP1B1, ATP23, ATP6V0A2, ATP6V1B2, ATP8A1, ATP8B2, ATXN10, ATXN7L2, AUTS2, AXL, B3GAT1, B4GALNT4, B4GALT4, B4GAT1, BAMBI, BCAS4, BCL11A, BCOR, BEND3, BEX2, BFAR, BMP2, BMP4, BMP5, BMPR1A, BNIP3L, BOC, BPNT1, BRCA1, BRPF3, BRSK2, BRWD3, BSG, BUB1, BZW2, C1QBP, C2orf69, C8orf33, C9orf85, CA14, CACNA1H, CACNA2D2, CADM1, CADPS2, CALU, CAMKV, CAMSAP1, CAMSAP3, CAPN1, CARMIL2, CASK, CAVIN1, CBFA2T2, CBR4, CBX2, CCDC136, CCDC39, CCDC80, CCDC88A, CCNA1, CCT4, CD44, CD70, CD83, CDC16, CDC42SE1, CDCA7, CDCP1, CDH1, CDH11, CDH2, CDH3, CDH6, CDHR1, CDK14, CDK6, CDKL1, CEBPZ, CECR2, CELSR2, CELSR3, CENPH, CENPM, CEP112, CEP135, CEP152, CEP63, CERS2, CERS4, CFDP1, CHAC2, CHAF1A, CHD9, CHEK1, CHEK2, CHGA, CHIC1, CHIC2, CHSY1, CKAP4, CLASP2, CLDN10, CLIC1, CLIP2, CLNS1A, CLSTN3, CNIH2, CNKSR2, CNN1, CNP, CNTN4, COL21A1, COL4A1, COL4A5, COL5A1, COL5A2, COL6A2, COL6A3, COMMD5, COPB1, COPG2, COQ10A, COQ3, COQ8A, COX10, COX11, CPE, CPSF3, CPSF6, CPXM1, CRABP1, CRACR2B, CRB2, CRB3, CREB3L1, CRIPTO, CRMP1, CRYGB, CSDE1, CSE1L, CSRP2, CTBP2, CTDP1, CTHRC1, CTNND1, CTR9, CTSC, CTSL, CTTNBP2NL, CUTA, CXCL12, CYB561, CYP27A1, DAG1, DCAF5, DCBLD2, DCHS1, DCK, DCLK1, DCN, DCTN3, DCUN1D4, DDAH2, DDB1, DDIAS, DDRGK1, DDX20, DDX25, DDX43, DEAF1, DENND1C, DENND2C, DEPDC7, DHDH, DIAPH2, DIDO1, DIP2A, DIXDC1, DLG3, DLGAP3, DLGAP5, DLX2, DLX3, DLX5, DMAC2, DNAAF9, DNAJB5, DNAJC27, DND1, DNM2, DNMT3B, DOC2A, DOCK1, DOK4, DOT1L, DPAGT1, DPEP3, DPF1, DPH5, DPPA3, DPPA4, DPPA5, DPYSL5, DRAXIN, DSCC1, DSP, DSTN, DTL, DYNLT1, EARS2, ECE1, ECT2, EDNRB, EFHC1, EFNA1, EFNB2, EFNB3, EGFL7, EGFLAM, EHMT1, EHMT2, EIF1B, EIF4E, EIF4EBP1, ELAVL2, ELK3, ELL, EML1, EMP3, ENO2, ENPP2, EOGT, EPB41L2, EPCAM, EPHA1, EPHA4, EPS15L1, ERCC6L, ESCO1, ESCO2, ESRP1, ETFB, ETNK2, ETS1, ETV1, ETV4, EXT1, EXT2, EZR, F2, F2R, FAAH2, FADS3, FAM114A1, FAM171A1, FAM171B, FAM199X, FAM53C, FAM78B, FBLN1, FBXL20, FBXO2, FCHO1, FGD1, FGF11, FGF2, FGF4, FHL1, FIG4, FILIP1, FKBP10, FKBP4, FKBP8, FLAD1, FLRT3, FLT1, FN1, FOSL2, FOXA2, FOXF1, FOXH1, FOXP1, FRA10AC1, FRZB, FSTL1, FTO, FUOM, FUT8, FUZ, FXR1, FXYD5, FXYD6, FZD4, G3BP2, GABRP, GALNT1, GARRE1, GATA2, GATA3, GBX2, GCNT2, GDAP1, GDAP1L1, GDF3, GDPD1, GFPT2, GLDC, GLI1, GLIS2, GLS2, GLYCTK, GNAL, GNAO1, GNAS, GNB5, GNG11, GNG3, GNG7, GNPTAB, GPBP1L1, GPC3, GPC4, GPR137B, GPR160, GPR19, GPRASP2, GPRC5B, GPRC5C, GPX7, GPX8, GRAMD1A, GRAMD2A, GRB14, GRB7, GREB1, GRIP2, GRK5, GRK6, GRTP1, GTF3C1, GTPBP1, GTPBP3, GYG1, HAND1, HAND2, HAPLN1, HAPSTR1, HAT1, HCFC1, HCFC1R1, HDAC2, HDHD5, HEBP1, HELLS, HES1, HES6, HESX1, HEXIM2, HEY1, HINT2, HJURP, HK1, HLTF, HMBS, HMGB3, HMGN5, HNF1B, HNF4A, HNRNPA2B1, HNRNPH1, HOMER2, HOXA10, HOXB2, HOXB6, HOXC4, HOXC6, HPN, HSP90B1, HSPA12A, HSPA4, HSPB8, HSPD1, HYI, ICAM3, ID1, ID2, IDH2, IFI16, IFI27L2, IFT22, IFT57, IGDCC3, IGF1R, IGF2BP2, IGF2R, IGFBP2, IGFBP3, IGFBP5, IGSF1, IHH, IL17RD, ILF3, ILK, INO80D, INPP5D, INPP5J, INTS3, INTS6L, INTS8, IPMK, IPO11, IPPK, IRF4, ISL1, ITGA1, ITGA7, ITGB1, ITIH5, ITM2C, JADE2, JARID2, JMJD1C, KANSL1, KAT7, KATNAL1, KATNB1, KCND1, KCNH2, KCNK1, KCNK6, KCNN1, KCNQ2, KCNS3, KCNT2, KCTD15, KDELR2, KDM2B, KEL, KHDC3L, KIF15, KIF1A, KIF21B, KIF5A, KIF5C, KIF7, KIFBP, KLHDC2, KLHDC3, KLHL13, KLHL4, KLRG2, KMT5C, KPNA2, KRT19, LAD1, LARP1B, LARS2, LEF1, LHFPL6, LIMK2, LIN28A, LITAF, LIX1, LMBRD1, LMCD1, LMNA, LOXL1, LRIG1, LRIG2, LRRC2, LRRC20, LRRC40, LRRC47, LRRC49, LRRC8A, LRRFIP1, LRRN1, LRWD1, LSM14B, LSR, LTA4H, LTBP4, LYG2, LZTS3, MAD2L2, MAGED1, MAGED2, MAP2K6, MAP3K21, MAP4K5, MAP9, MAPK1, MAPK7, MARCKSL1, MAT2A, MBTPS1, MCM10, MCM2, MCM3, MCM4, MCM7, MCOLN3, MDK, MDN1, MEIS1, MEIS2, MEPCE, MGST2, MIA3, MICAL2, MIF4GD, MIMS2, MIS18BP1, MKNK1, MKRN1, MLLT3, MMP25, MPC2, MPZL2, MRPL18, MRPL48, MRPS5, MRS2, MSH2, MSH6, MSL3, MSN, MSRB2, MSX1, MTA3, MTCH1, MTCL1, MTMR14, MUTYH, MXD4, MYBL2, MYC, MYEF2, MYG1, MYH10, MYL4, MYL7, MYO1E, MYO5A, MYRF, NAA40, NAF1, NAMPT, NANOG, NAP1L1, NAP1L3, NARS2, NASP, NAV1, NCAPH, NDUFA1, NEDD4, NEFH, NEK2, NELL2, NFXL1, NIF3L1, NIPSNAP2, NKAIN1, NLE1, NLGN2, NLGN4X, NNAT, NNT, NONO, NOP56, NOSTRIN, NOTCH3, NOXO1, NPC2, NPNT, NPTN, NPY1R, NR1D1, NR2C1, NREP, NRP1, NRP2, NSD1, NUAK1, NUDT16L1, NUDT4, NUDT9, NUP210, NUP35, NUP54, NUP88, NXPE3, NXPH2, NYNRIN, OAT, OAZ2, OBSL1, ODAD3, OGDHL, OLFM2, OLFML3, ORAI3, ORC1, OTUD4, OVOL1, P3H3, P3H4, P4HA1, P4HB, PABPC4, PAFAH1B3, PAK1, PALM3, PAPSS1, PAQR4, PARP1, PASK, PATZ1, PAXIP1, PBX1, PBX3, PCBD1, PCDH1, PCGF2, PCGF6, PCM1, PCOLCE, PCSK5, PCYOX1, PDCD4, PDE1B, PDE7A, PDGFRA, PDLIM7, PDPN, PDS5B, PDZD4, PDZK1, PDZRN3, PELO, PER3, PFKFB3, PGAP6, PGM1, PGM2L1, PGRMC1, PHACTR2, PHC1, PHF13, PHKA2, PHTF1, PIANP, PIAS2, PIAS3, PIERCE1, PIEZO1, PIF1, PIK3R4, PIM1, PIM2, PIMREG, PIP4K2B, PIP5KL1, PITPNC1, PITPNM1, PITX1, PITX2, PKD2, PKP2, PLA2G12B, PLAAT3, PLCG1, PLCH1, PLD3, PLD6, PLEKHA5, PLEKHG4, PLK1, PLK3, PLOD1, PLOD3, PLPP2, PLPPR2, PLS3, PLTP, PMF1, PMP22, PNMA8A, PNRC1, POLR2C, POLR2D, POLR3G, POMT1, PPAT, PPFIBP2, PPIB, PPIC, PPM1J, PPP1R1A, PPP1R1B, PPP1R35, PPP2CA, PPP2R1A, PQBP1, PRDM1, PRDM14, PRDX1, PRDX4, PREP, PRKACB, PRKAR2B, PRKCG, PRKD1, PRKD3, PROS1, PRPS1, PRR7, PRSS12, PRTG, PSD4, PSIP1, PSME1, PSME4, PSORS1C2, PSRC1, PTBP2, PTCH1, PTDSS2, PTGFRN, PTK7, PTPRD, PTTG1, PWWP2A, PXDN, PYCARD, PYGO1, PYY, QTRT2, R3HDM1, RAB15, RAB25, RAB29, RAB3B, RAB3D, RAB3IP, RABEP1, RAD51, RADIL, RARG, RASA3, RASEF, RASGEF1A, RASIP1, RBFOX3, RBKS, RBM12B, RBM14, RBM15, RBMX, RBPMS, RCHY1, RCOR1, REEP2, REST, RFC2, RFWD3, RFX3, RFX7, RGMB, RHBDL3, RHEBL1, RIC8B, RIF1, RIMS3, RMP64, RNF138, RNF19A, RNF5, RNF7, ROR1, RPA2, RPL10, RPL4, RPRD1A, RRAGD, RRAS, RRAS2, RSPO3, RSRC1, RTN3, RUVBL1, RYK, S100A10, SAE1, SALL2, SARAF, SAXO6, SCAF8, SCAMP1, SCARB1, SCLY, SCNN1A, SDHD, SEC31A, SEL1L3, SEMA3A, SEMA3B, SEMA3D, SEMA4D, SEMA6A, SEMA6D, SENP2, SERPINB8, SERPINB9, SERPINE2, SERPINH1, SERPINI1, SESN3, SETX, SEZ6L2, SF3B3, SFR1, SFRP2, SFXN2, SFXN5, SH2B3, SH2D5, SHISA2, SIK3, SIMC1, SINHCAF, SIRT1, SIRT5, SKIL, SLAIN1, SLC16A10, SLC16A2, SLC16A3, SLC1A6, SLC25A12, SLC25A39, SLC2A1, SLC35F1, SLC35G2, SLC38A5, SLC39A10, SLC39A6, SLC44A1, SLC7A3, SMAD1, SMARCA1, SMTNL2, SNAPC1, SNRPN, SNUPN, SNW1, SNX16, SORL1, SOX11, SOX15, SOX17, SOX2, SOX9, SP4, SP5, SPARC, SPATS2L, SPIN1, SPON1, SPRY2, SRPK2, SRPRA, SRPX, SRSF7, SSBP2, SSR4, ST3GAL6, ST7, ST8SIA4, STAP2, STARD3NL, STC1, STIL, STIM2, STK35, STK39, STON2, STRADB, STRBP, SUGP2, SULF1, SULT4A1, SV2A, SYNC, SYNGR1, SYNJ2BP, SYT13, SYT14, SYT2, SYT3, SYT5, SYTL2, TAF1C, TAF4B, TBC1D22B, TBC1D8, TBX20, TC2N, TCEAL4, TCF21, TCF3, TCF4, TCF7, TDP1, TDRD7, TEAD2, TEDC2, TEK, TERF1, TERT, TET1, TET2, TEX10, TFAP2A, TFAP2B, TFEB, TGFB1I1, TGIF2, THAP11, THTPA, THYN1, TICRR, TIMCC, TIMM17B, TIMM22, TINAGL1, TK1, TLCD4, TLE2, TMEM135, TMEM205, TMEM263, TMEM43, TMEM54, TMEM59L, TMEM88, TMEM98, TMTC4, TMX4, TNC, TNNC1, TNRC6C, TOX, TP53, TP53I3, TRAIP, TRAPPC4, TRIB2, TRIM2, TRIM28, TRIM46, TRIM71, TRIP6, TRMT1L, TSPAN33, TSPAN4, TSR2, TSTD1, TTR, TTYH1, TUB, TUBB, TUBB2B, TUBB6, TUBG1, TULP3, TWNK, TWSG1, TXLNG, TXNDC5, UBE2G1, UBE2L6, UBE2O, UBE2W, UBP1, UBTD1, UBTF, UBXN2A, UCHL1, UGT8, UMPS, UNC5B, UNG, UNK, UPF3A, UPK2, USO1, USP28, USP44, USP48, USP9X, VAMP5, VANGL1, VANGL2, VAT1L, VEPH1, VGLL1, VIL1, VIM, VKORC1, VOPP1, VRTN, VTCN1, WAPL, WBP1, WDFY2, WDHD1, WDR47, WDR53, WDR54, WFDC2, WLS, WNK3, WNT11, WNT4, WNT6, WNT7A, WRAP73, WWOX, XRCC3, XRCC6, YBX2, YIF1B, YPEL3, YTHDF3, YWHAH, YWHAQ, ZBTB14, ZBTB2, ZBTB44, ZC3H12A, ZC4H2, ZCCHC14, ZCCHC3, ZDHHC23, ZEB2, ZFP36L2, ZFP57, ZFYVE9, ZIC2, ZIC3, ZMYND11, ZMYND8, ZNF10, ZNF101, ZNF16, ZNF18, ZNF180, ZNF217, ZNF263, ZNF296, ZNF3, ZNF300, ZNF317, ZNF318, ZNF334, ZNF35, ZNF398, ZNF423, ZNF462, ZNF48, ZNF483, ZNF493, ZNF496, ZNF502, ZNF503, ZNF516, ZNF566, ZNF574, ZNF605, ZNF606, ZNF614, ZNF644, ZNF681, ZNF689, ZNF749, ZNF827, ZSCAN10, ZSCAN32, ZSWIM3, ZWILCH, ZYG11A
Column: 41592_2024_2493_MOESM20_ESM.xls-extended_3d_cyno-Gene; 41592_2024_2493_MOESM20_ESM.xls-extended_3d_human-Gene; 41592_2024_2493_MOESM20_ESM.xls-extended_3d_marmoset-Gene

Genes (281): A4GALT, ABCB8, ABR, ACE, ADAMTS19, ADTRP, AFP, AGL, AIG1, AKAP1, AKAP12, ALDH2, ANPEP, ANXA2, ANXA3, AP1S2, APOC1, ARFGEF1, ARGFX, ARPC1B, ASRGL1, ATAD3B, ATF6, ATG3, B3GALT1, BCAT1, BEX1, BEX3, BID, BLVRA, BRDT, C1orf198, CA14, CA3, CASP8, CBFA2T2, CCDC152, CCDC160, CCND1, CCND2, CCND3, CD24, CD53, CDH6, CDHR1, CEACAM1, CEACAM6, CFAP251, CFLAR, CHP1, CIAO2B, CIART, CIB1, CLU, CNMD, COTL1, CRABP1, CRABP2, CRIP1, CRISPLD1, CSRP2, CTSB, CTSL, CYYR1, DAG1, DCLK1, DCPH1, DLAT, DLG3, DLK1, DMKN, DNAJC15, DNMT3L, EFR3B, EGLN3, ELF3, ERBIN, ETHE1, FADS2, FAM151A, FBP1, FEZ2, FHL1, FILIP1, FLT1, FOXR1, FSTL1, FTL, FXYD6, GABARAPL1, GALNT6, GAS6, GAS7, GDE1, GHITM, GNG11, GNG4, GPC4, GPD2, GPX2, GPX8, GTSF1, HAVCR1, HLA-A, HLA-C, HLA-F, HMGN3, HNF4A, HNRNPF, HPGD, HSPB1, HUWE1, HYOU1, ICMT, IFI16, IFI27L2, IGFBP6, IL6R, IL6ST, INPP5D, ITGAM, KHDC1L, KLF4, KLHL18, KTI12, LAMA1, LARP6, LCP1, LGALS1, LIMD2, LPIN1, LPIN2, LRP2, MAGEH1, MARCHF8, MERTK, MKNK1, MLLT11, MVP, MX1, MYBL2, NBAS, NBDY, NCOA4, NDUFAB1, NDUFB9, NECTIN4, NF2, NFKB2, NFKBIA, NLRP2, NLRP7, NME4, NNAT, NPEPPS, NRIP3, NRP2, NTS, OCIAD2, OXT, P3H4, PABPC1, PDIA3, PFKP, PHB2, PHYH, PIMREG, PINK1, PKP2, PLEKHB2, PLLP, PLXND1, PNPT1, PODXL, POLD1, PPARGC1B, PPP1R14A, PPP2R5A, PRAP1, PRDX1, PROM1, PRR13, PRSS23, PSORS1C2, PTPN13, PTPRU, PTPRZ1, PYGB, PYGL, RAB13, RAB15, RAB34, RABGAP1L, RAD51, RARRES2, RBM3, RBM47, REEP1, RGCC, RGS10, RND3, ROR1, RRAD, RTP3, S100A13, S100A14, S100A16, SALL2, SAMHD1, SCG3, SEPHS1, SEPTIN3, SERPINB6, SERPING1, SFRP2, SH3BGRL, SHPK, SLC12A3, SLC1A6, SLC22A17, SLC25A16, SLC25A5, SLC35F6, SLC47A1, SLC5A5, SLC66A3, SLC7A7, SMARCA1, SMC1A, SMPDL3A, SNCA, SNX24, SNX8, SOAT1, SORD, SPIC, SPTLC2, SPTSSA, ST6GALNAC1, STC1, SUN3, SUSD2, SYT6, TBCA, TBCD, TERF1, TET2, TFCP2L1, THY1, TIMP1, TIPRL, TLE5, TMBIM1, TMEM98, TMSB15A, TNNT1, TOMM22, TP53I11, TP53I3, TRIP6, TSPAN13, TUBA1A, TUBB4A, TXNRD1, UACA, UBASH3B, UBE2L6, UBE2Q2, UBQLN1, UBR3, UCHL1, UGCG, UPP1, USP44, VAT1L, VIM, VRTN, WDR5, WFDC2, YPEL2, ZFR2
Column: 41592_2024_2493_MOESM24_ESM.xls-extended_8a-Gene

Genes (121): ADAMTS19, AKAP12, ARHGAP8, ATAD3B, ATF1, ATG3, BCAT1, BEST1, BRMS1, BYSL, C1QBP, CADM1, CCNB1, CD24, CD9, CD99, CDCA3, CENPN, COL4A5, COL4A6, CRABP2, CST1, CXXC5, CYP27A1, CYP2S1, DCTPP1, DDAH2, DDX21, DDX39A, DEGS1, DHX9, DLAT, DMKN, EBNA1BP2, EFEMP2, EGLN3, EIF5, EMG1, EPCAM, EZR, F10, F2, FADS2, FAM114A1, FBL, FTH1, FTSJ3, FXYD6, GSTA1, H2AZ1, HPN, HSPA9, IDH3A, IMPDH2, KEL, KHDC1L, KHDRBS2, KLF4, KPNB1, LAMA1, LAMC1, LARP4B, LY6E, LYN, MAD2L1, MAGED1, MAGED2, MAGEH1, MX1, MYBL2, NDUFAB1, NDUFB9, NOLC1, NOP16, OIP5, PA2G4, PABPC1, PAK1IP1, PCBD1, PCDH7, PFKP, PHB2, PLEKHB2, POLR3K, POP7, POU5F1, PPA1, PPP1R14A, PTGES3, PTPN13, RAD51, RBM3, RCC1, RPF2, S100A14, SEH1L, SERPING1, SH3BGRL, SLC25A16, SLC25A5, SMARCA1, SPATA20, ST3GAL1, STC1, TBCA, TCEA3, TCEAL4, TCP1, TEAD4, TFCP2L1, TIMM17A, TIMM8A, TLE5, TOMM22, TPST2, TRIM2, TTC3, TUFM, UACA, UGCG, YARS1
Column: 41592_2024_2493_MOESM24_ESM.xls-extended_8b-Gene

Genes (6): BIN2, GABRP, GATA2, GCM1, IGFBP7, ISL1
Column: 41592_2024_2493_MOESM24_ESM.xls-extended_8c-Gene

Genes (66): ADAM15, APOBEC3C, ATAD3B, ATP6V1C2, B4GALT1, BIN2, BRDT, CCND3, CDK12, CXCL12, DHX38, DMKN, DNAH11, DPPA3, ERVW-1, FURIN, FXYD6, GABRP, GATA2, GTSF1, HMOX1, IFI27L2, ISL1, KHSRP, LETM1, LRRN1, MBD3, MFN2, MSRB2, MTHFD2, MYBBP1A, NABP1, NID1, NLRP2, NLRP7, NOL6, OLFML3, PHLDA2, POLR1A, POLR1G, POM121, PPRC1, PTGES, RACGAP1, RARRES2, RBM47, REEP1, SCG3, SEC16A, SESN2, SH3GL1, SLC7A7, SLC9A1, SOAT1, SRCAP, SSBP2, STS, SYCP3, SYT6, TGFBR3, TMSB15A, TRMT61A, TTLL12, UPK2, VARS1, ZFR2
Column: 41592_2024_2493_MOESM24_ESM.xls-extended_8d-Gene

Paper: PMC11725501 (part 4 of 4)
